Paper: PMC8455950
Gene lists read by software from the paper's tables and supplementary files (Rummagene). Names were converted to human gene symbols, whatever the organism studied; row order is not kept.

Column: fimmu-12-665160.nxml--Gene
Caption: the credible sets. Fifteen genes associated with three or more tissues are listed in **Table 2**  TWAS analysis in the four tissuesSLC30A9NDUFA2FCHSD1PCDHA7WDR55IKTMCO6ZMAT2ZNF391ESR2MTHFD1MEI1XPNPEP3CCDC134DESI1
Genes (15): CCDC134 DESI1 ZMAT2 IK MTHFD1 WDR55 ZNF391 XPNPEP3 ESR2 SLC30A9 FCHSD1 NDUFA2 TMCO6 PCDHA7 MEI1

Column: Table_1.xlsx-S3_82_genes-Supplementary_Table_3_Protein-coding_genes_tagged_by_independent_significant_SNPs_of_the_meta-analysis_shared_by_MDD_and_atopic_diseases
Caption: Click here for additional data file
Genes (81): HSPE1 RBX1 DIAPH1 GLB1 CCDC134 SORCS3 RELA MEF2C PMM1 PCDHA9 ESR2 PSMB7 XRCC6 RANGAP1 DNAJB7 PCDHA2 EP300 PCDHA4 POLR3H RFTN2 DENND1A L3MBTL2 IK SNU13 ZC3H7B ZMAT2 ZNF184 HARS2 HSPE1-MOB4 TOB2 RNASEH2C DND1 PRDM5 PHF5A ST13 BOLL MTHFD1 PCDHA7 WDR55 MARS2 TMEM33 SF3B1 TMCO6 HDAC3 HSPD1 ANKRD44 PCDHA3 XPNPEP3 AP5B1 DCAF4L1 NDUFA2 PCNX3 SIPA1 PCDHA5 NEGR1 SLC30A9 PCDHA6 KAT5 COQ10B PCDHA8 TEF TMPPE PLCL1 FCHSD1 CSDC2 SYNE2 MOB4 OVOL1 DESI1 ACO2 PCDHA1 MCHR1 MEI1 HARS1 BEND4 CHADL NEK6 TMEM161B SLC25A17 RELL2 ZNF391

Column: Table_1.xlsx-S4_Gene-based-Supplementary_Table_4_Gene-based_association_for_the_meta-analysis_of_MDD_and_atopic_diseases
Caption: Click here for additional data file
Genes (258): GINM1 ITPKA LRP11 PCDHGB3 XPNPEP3 ERBB3 GFI1 TCAIM FH NUSAP1 PPP2R1B P4HA2 ORMDL3 SIK2 PHF5A PCDHGA2 PCDHA3 ARFRP1 RANGAP1 TSLP FHIT CACNA1E IL6R GSDMA ZNF652 CFL1 SLC2A4RG CCDC134 ZSCAN9 RASA2 IL36R TNFRSF6B TPD52L3 KIF3A PLCL1 ZNF217 FDXACB1 DCDC1 NEK6 TLR6 PCDHA11 BTN3A2 NEGR1 ACADS EMILIN3 MED24 AQP2 RBFOX1 PIGX SORCS3 KAT5 OASL RUNX3 SEPTIN8 DIAPH1 DRD2 DCAF4L1 ZNF184 ZBTB38 HSPD1 CSF3 PCDHA5 HNF1A IQGAP1 PCDHA6 ITGB8 PCDHA7 CACNA2D1 PNMT CHD7 TOB2 RTEL1 VWC2L PCDHA4 CEP19 MED19 ERBB2 PMFBP1 STAT6 GVQW3 PCDHGB2 CAMK4 SLC25A46 TCF4 TMEM106B UGT3A1 ARL3 RSRC1 LIME1 HSPE1 IL2RA IL4 PGBD1 NDUFAF1 SLC4A9 BLTP1 POLR3H LAYN COQ10B IL33 PCDHGA4 SPPL3 CRTAP IL33R GSDMB NDFIP1 MEI1 IL2 NRROS CHP1 MLEC LRRC3C OLFM4 ANKHD1-EIF4EBP3 CSF2 ANKHD1 FADS2 SLC45A1 HSPE1-MOB4 BOLL EP300 PCDHGC3 SUOX RERE ACO2 IL13 PCDHAC1 SLC30A9 IL18RAP PCLO AP5B1 HDAC7 IL7R IL1R1 MANBA PGAP3 ACBD4 BACH2 H2BC13 H1-5 OVOL1 RAB27B PCDHGA7 PCDHA12 RFTN2 WDR55 TLR1 ZKSCAN8 SNU13 IL5 PRDM5 NR1D1 MOB4 PSMD3 UNC119B PCDHGA1 SMAD3 WDPCP PSMB7 WDR36 RAD50 PCDHA13 LRFN5 SF3B1 ZPBP2 ZCCHC7 PCDHGA5 GAL3ST2 ARHGAP15 BEND4 RPS26 SMARCE1 PCDHGC5 TEF UGT3A2 CLEC16A PPP1R1B FPR1 ZGPAT ZKSCAN4 VRK2 RAB5B D2HGDH PCDHA8 IL21 STAT5B C12orf43 KRT222 PCDHGA6 TLR10 PCDHA1 HPR HARS1 IL38 ENOX1 CSDC2 OIP5 STAU1 PCDHA10 TENM2 H2BC15 NFKB1 TMEM161B GLB1 PXDNL KYNU MEF2C DENND1A THAP12 PCDHGA3 CAPSL RNASEH2C KLC1 TNFSF4 CD247 ZDHHC5 NDUFA2 TMEM232 GFRA3 IL18R1 ZSCAN16 ADAD1 PAX6 GLDC PITPNM2 DDX6 EMSY PRKCB DND1 UNC5C FAM114A1 DEXI ZC3H7B ITPKB OR2B2 DCC SLC9A4 LRRC32 SHISA9 DLST PROX2 STMN3 SDR9C7 PCDHA2 FURIN RTN1 LPP BTN2A1 THRA NFATC2 ITPR3 KRT24 PCDHGC4 PDLIM4 SFXN2 ESR2 PCDHA9 RBM17

Column: Table_1.xlsx-S4_Gene-based-Unnamed_9
Caption: Click here for additional data file
Genes (262): PCDHGA1 HDAC7 THAP12 SLC25A46 PAX6 TNFSF4 ANKHD1 NUSAP1 H2BC15 CHP1 POLR3H SHISA9 TMEM161B ALG9 TMEM106B AQP2 CCDC134 ORMDL3 IL21 OIP5 FADS2 AP5B1 TENM2 PCDHGA2 PIGX DCC PRKCB PCDHAC1 PCDHGB2 PCDHGA6 ACBD4 CAPSL EP300 PPP2R1B SEPTIN8 ARL3 C12orf43 LRRC32 OASL GSDMB IL18RAP TNFRSF6B UNC5C GINM1 IQGAP1 ZKSCAN4 MOB4 SNU13 FDXACB1 ITPKB BLTP1 HSPE1-MOB4 PCDHA13 PCDHGA7 PCDHA4 PRDM5 RAD50 ANKHD1-EIF4EBP3 RTN1 PCDHGA3 STAT6 SUOX CSF3 RFTN2 PLCL1 DCAF4L1 IL5 PITPNM2 ITPKA CRTAP GLB1 OVOL1 NR1D1 FPR1 PCDHA6 EMSY RANGAP1 DDX6 PCDHA11 PCDHA9 XPNPEP3 MEI1 NDUFA2 TPD52L3 BTN3A2 PCDHA10 KRT24 IL33R LRRC3C DLST PCDHGC5 PSMD3 CEP19 UNC119B ZC3H7B DENND1A ZPBP2 ZNF217 PPP1R1B STMN3 UGT3A1 KIF3A OR2B2 SDR9C7 PNMT MED24 DIAPH1 CSDC2 TMEM232 NRROS TCAIM FURIN IL38 CACNA2D1 ITPR3 SLC9A4 LRFN5 SLC4A9 ACO2 RBM17 H2AC16 DRD2 FH NDFIP1 NFKB1 ACADS TLR1 TOB2 PXDNL CLEC16A ENOX1 ZSCAN16 PSMB7 DCDC1 STAU1 MLEC RSRC1 H2AC14 GSDMA FHIT KYNU RAB27B GAL3ST2 ITGB8 GFI1 VWC2L RAB5B RUNX3 RBFOX1 PCDHA5 WDPCP CFL1 TSLP RASA2 TLR6 OLFM4 STAT5B UGT3A2 FAM114A1 SFXN2 SPPL3 PCDHA7 SMARCE1 SF3B1 PCDHA12 WDR55 PMFBP1 MEF2C PDLIM4 PROX2 HARS1 PCDHA1 HSPE1 SORCS3 PCDHGA5 EMILIN3 CD247 ZNF652 ADAD1 IL4 PGAP3 H2BC13 ZNF184 SLC45A1 GFRA3 RNASEH2C RPS26 HPR TCF4 IL7R KLC1 IL6R ZBTB38 IL18R1 BTN2A1 PCDHA2 NDUFAF1 PCDHGC4 LAYN IL2RA DEXI NEK6 HSPD1 DND1 IL33 CHD7 ARFRP1 IL13 THRA RTEL1 H3C11 ESR2 NFATC2 RERE IL36R ERBB3 TLR10 GLDC TEF PCDHGA4 WDR36 PCDHGC3 CSF2 PCDHGB3 PHF5A KRT222 LPP H1-5 LIME1 MED19 ARHGAP15 IL1R1 D2HGDH PCDHA3 COQ10B MANBA ZKSCAN8 HNF1A CAMK4 IL2 ZDHHC5 LRP11 SMAD3 PCLO ZCCHC7 ZGPAT ERBB2 SIK2 NEGR1 KAT5 BACH2 VRK2 PGBD1 SLC30A9 CACNA1E BEND4 P4HA2 IKBKE SLC2A4RG ZSCAN9 BOLL PCDHA8

Column: Table_1.xlsx-S5_FOCUS-Supplementary_Table_5_Fine-mapping_of_transcriptome-wide_association_signals
Caption: Click here for additional data file
Genes (66): PCDHA4 CSDC2 MCHR1 PCDHA7 CHADL RANGAP1 EP300 SLC30A9 DCAF4L1 NEK6 HARS1 BEND4 RFTN2 MTHFD1 ZNF184 PCDHA5 TOB2 PRDM5 HSPE1 PMM1 TEF NDUFA2 PLCL1 PCDHA8 ESR2 ACO2 ST13 ZC3H7B PSMB7 SF3B1 PCDHA1 PCDHA6 ZMAT2 HARS2 RELA XRCC6 L3MBTL2 SNU13 SYNE2 PCNX3 RELL2 ANKRD44 IK ZNF391 PCDHA9 FCHSD1 POLR3H OVOL1 MEF2C TMEM161B CCDC134 PCDHA3 WDR55 TMCO6 DENND1A GLB1 XPNPEP3 NEGR1 AP5B1 DIAPH1 HDAC3 PCDHA2 DESI1 SLC25A17 MEI1 TMEM33

Column: Table_1.xlsx-S6_previous_GWAS-Supplementary_Table_6_Gene-trait_associations_identified_in_previous_genome-wide_association_studies
Caption: Click here for additional data file
Genes (23): PCDHA2 RANGAP1 PCDHA6 TMEM161B RBX1 DIAPH1 DENND1A NEK6 PCDHA1 SYNE2 ESR2 L3MBTL2 PCDHA3 BEND4 SORCS3 BOLL PCDHA4 GLB1 SLC30A9 PCDHA5 MOB4 OVOL1 NEGR1
